Paper: PMC6001062
Source: Rummagene, which extracts columns of genes from supplementary tables. Genes are given as human symbols even where the study used another organism, and not in the table's order.

Column: 12920_2018_371_MOESM6_ESM.xls-autism_genes-gene_name
Caption: many genes could have been randomly associated with the disorder (Fig. 5, Additional file **6**)  List of candidate autism genes. Genes listed were used to produce Fig. 5. (XLS 102 kb)
Genes (1117): ABAT, ABCA2, ABCA7, ABI1, ABI2, ABL1, ACSF2, ACSL4, ACTL6A, ACY1, ADA, ADAMTS18, ADARB1, ADCY5, ADGRL3, ADGRV1, ADK, ADNP, ADORA2A, ADORA3, ADRB2, ADSL, AFF2, AFF4, AGAP1, AGAP2, AGBL4, AGK, AGMO, AGTR2, AHDC1, AHI1, AHRR, AKT1, ALDH1A3, ALDH5A1, ALDH7A1, ALOX5AP, AMPD1, AMT, ANK2, ANK3, ANKRD11, ANKS1A, ANKS1B, ANOS1, ANXA1, AP1S2, AP3B2, AP5M1, APBA2, APC, APH1A, APOBEC3D, APP, AR, ARHGAP11B, ARHGAP15, ARHGAP24, ARHGEF6, ARID1B, ARID5A, ARL6IP6, ARNT2, ARSK, ARX, ASB8, ASH1L, ASPHD1, ASPM, ASS1, ASTN2, ASXL3, ATG7, ATP10A, ATP1B1, ATP2B2, ATRN, ATRNL1, ATRX, ATXN7, AUTS2, AVPR1A, AXL, BAHCC1, BAIAP2, BANK1, BBS10, BBS4, BCKDK, BCL11A, BCL2, BCORL1, BDNF, BEND7, BICDL1, BIN1, BIRC6, BLTP2, BRAF, BRCA2, BRSK2, BRWD1, BTAF1, BTD, C2CD3, C4B, CA6, CAB39L, CACNA1B, CACNA1C, CACNA1D, CACNA1E, CACNA1F, CACNA1G, CACNA1H, CACNA1I, CACNA2D3, CACNB2, CADM1, CADM2, CADPS2, CALM1, CALN1, CAMK4, CAMSAP2, CAMTA1, CAPN12, CAPRIN1, CASD1, CASK, CBR4, CBS, CBX4, CC2D1A, CCAR2, CCDC122, CCL1, CCSER1, CD163L1, CD34, CD38, CD44, CD99L2, CDC42BPB, CDC42EP4, CDH10, CDH11, CDH22, CDH5, CDH8, CDH9, CDKL5, CDKN1B, CECR2, CELF4, CELF6, CEP170B, CEP290, CEP41, CERS4, CFAP45, CHAD, CHD1, CHD2, CHD3, CHD7, CHD8, CHMP2B, CHRM3, CHRNA1, CHRNA7, CHRNB3, CHST5, CIB2, CIMAP1D, CITED4, CKAP5, CLCNKB, CLDN11, CLSTN3, CLTCL1, CLVS1, CMIP, CNN3, CNOT1, CNOT4, CNR1, CNR2, CNTN3, CNTN4, CNTN5, CNTN6, CNTNAP2, CNTNAP3, CNTNAP4, CNTNAP5, COIL, COL25A1, COL7A1, COP1, COPS2, CPNE1, CPNE7, CPSF1, CREBBP, CRY1, CSDE1, CSMD1, CSNK1D, CSNK1E, CSTF2T, CTCF, CTNNA3, CTNNB1, CTNND1, CTNND2, CTSB, CTTNBP2, CTU2, CUEDC2, CUL3, CUL5, CX3CR1, CXCL2, CXCR3, CXorf38, CYFIP1, CYP11B1, DAB1, DAG1, DAGLA, DALRD3, DAPK1, DAPP1, DCAF11, DCAF13, DCAKD, DCTN5, DCUN1D1, DCX, DDC, DDX11, DDX3X, DDX53, DEAF1, DEPDC5, DHCR7, DHX29, DHX9, DIAPH3, DIP2A, DIP2C, DISC1, DLEU7, DLG4, DLGAP2, DLGAP3, DLL1, DLX1, DLX2, DLX6, DMD, DMPK, DNAH10, DNAJC19, DNER, DNM1L, DNMT3A, DOCK10, DOCK4, DOLK, DPP10, DPP3, DPP6, DPYD, DRD1, DRD2, DRD3, DRP2, DSCAM, DST, DUSP14, DUSP22, DYDC1, DYDC2, DYNC1I2, DYNLT2, DYRK1A, EEF1A1, EEF1A2, EFCAB14, EFR3A, EGR2, EHD2, EHMT1, EIF2S3, EIF3G, EIF4E, EIF4EBP2, ELK4, ELOVL1, EML1, EMSY, EN2, EP300, EP400, EPC2, EPHA6, EPHB2, EPHB6, EPS8, ERBB4, ERG, ERGIC2, ERN1, ESR1, ESR2, ESRRB, ETFB, ETV1, EXOC6B, EXT1, F13A1, F3, FABP3, FABP5, FABP7, FAM135B, FAM90A1, FAN1, FAR1, FAT1, FAT3, FBXL5, FBXO10, FBXO15, FBXO33, FBXO40, FBXW7, FCAR, FCRL6, FER, FEZF2, FGA, FGD1, FGFBP3, FGFR2, FHIT, FLACC1, FLT1, FLT4, FMNL1, FMR1, FNDC9, FOLH1, FOLR1, FOXG1, FOXP1, FOXP2, FRA10AC1, FRK, FRMPD4, FTSJ1, GABRA1, GABRA3, GABRA4, GABRA5, GABRB1, GABRB3, GABRG3, GABRQ, GAD1, GALNT13, GALNT14, GALNT18, GAMT, GAN, GAP43, GAS2, GATM, GBX2, GDI1, GDPD4, GGNBP2, GIGYF1, GLO1, GLRA2, GMNN, GNA14, GNAS, GNB1L, GNS, GOLM2, GPC6, GPD2, GPHN, GPN1, GPR139, GPR37, GPRASP2, GPS1, GPX1, GRIA3, GRID1, GRID2, GRIK2, GRIN1, GRIN2A, GRIN2B, GRIP1, GRM1, GRM4, GRM5, GRM8, GRPR, GSDMC, GSDME, GSE1, GSK3B, GSN, GSTM1, GTF2I, GTF2IRD1, GTF3C1, GUCY1A2, GUCY2D, H3C4, H4C2, HAPSTR1, HCAR1, HCFC1, HCFC2, HCN1, HDAC4, HDAC6, HDAC8, HDAC9, HDGFL2, HDLBP, HEPACAM, HERC2, HGSNAT, HLA-A, HLA-DRB1, HMGN1, HNRNPF, HNRNPH2, HNRNPUL1, HOMER1, HOXA1, HOXB1, HRAS, HS3ST4, HS3ST5, HSD11B1, HSD17B3, HSP90B1, HSPA4, HTR1B, HTR2A, HTR3A, HTR3C, HTR5A, HTR7, HUWE1, HYDIN, ICA1, IGF2, IL1R2, IL1RAPL1, IL1RAPL2, IMMP2L, IMPDH2, INPP1, INPP5J, IQGAP2, IQSEC2, ISLR, ISLR2, ITGA4, ITGA5, ITGB3, ITGB3BP, ITGB7, ITK, JADE2, JARID2, JMJD1C, JUP, KANK1, KATNAL2, KCND2, KCNJ10, KCNJ11, KCNJ2, KCNMA1, KCNQ2, KCNQ3, KCNT1, KCTD13, KDM3A, KDM4B, KDM5A, KDM5B, KDM5C, KDM6B, KDR, KHDRBS2, KHNYN, KIAA1217, KIAA1586, KIF5C, KIRREL3, KIT, KLC1, KLC2, KMO, KMT2A, KMT2C, KMT2E, KMT5B, KPTN, KRAS, KRT34, KRT74, KRT81, L1CAM, L2HGDH, LACC1, LAMA1, LAMB1, LAMC3, LAMP2, LEO1, LEP, LIN7B, LINGO1, LMCD1, LMNA, LMO1, LMTK3, LMX1B, LONP2, LRFN5, LRGUK, LRP2, LRPPRC, LRRC1, LRRC14, LRRC4, LRRC7, LTAP1, LYSMD3, LZTS2, MACROD2, MAGED1, MAGEL2, MAOA, MAOB, MAP1A, MAP2, MAP2K1, MAP4, MAPK1, MAPK3, MAPK4, MAPK8IP2, MAPT, MARCO, MARK1, MARK4, MBD1, MBD3, MBD4, MBD5, MBD6, MC4R, MCC, MCM5, MCPH1, MDGA2, MDM2, MECP2, MED12, MED13L, MED20, MEF2C, MET, METAP1D, METTL14, METTL15, MIB1, MICAL2, MICAL3, MID1, MKKS, MOV10, MPL, MRPL18, MRPL28, MRPL44, MRPL51, MRPS24, MRPS26, MRTFB, MSN, MSR1, MTF1, MTHFR, MTMR12, MTR, MTX2, MXRA5, MYH10, MYH4, MYH9, MYO16, MYO1A, MYO9B, MYOC, MYT1L, NAA15, NAAA, NAGLU, NASP, NAV1, NAV2, NAXD, NBEA, NCKAP1, NCKAP5, NCKAP5L, NCOR1, NDP, NDUFA5, NDUFB5, NEFL, NELL1, NEXMIF, NF1, NFIA, NFIX, NHS, NIF3L1, NIPA1, NIPA2, NIPBL, NIPSNAP3A, NLGN1, NLGN2, NLGN3, NLGN4X, NLGN4Y, NMT1, NOS1AP, NOS2, NOTCH3, NPAS2, NPAT, NPHP1, NR0B1, NR2F1, NR3C2, NR4A1, NR4A2, NRCAM, NRG1, NRP2, NRXN1, NRXN2, NRXN3, NSD1, NSD2, NSMCE3, NSUN2, NTNG1, NTRK1, NTRK3, NXPH1, OCRL, OGT, OLFM3, OPHN1, OPRL1, OPRM1, OR1C1, OR2AK2, OR2AT4, OR2G3, OSBPL1A, OTC, OTX1, OXTR, P2RX4, P3H4, PABPC5, PAFAH1B1, PAH, PAMR1, PANX1, PANX2, PARD3B, PATJ, PAX5, PBRM1, PCDH10, PCDH15, PCDH19, PCDH8, PCDH9, PCDHA1, PCDHA10, PCDHA11, PCDHA12, PCDHA13, PCDHA2, PCDHA3, PCDHA4, PCDHA5, PCDHA6, PCDHA7, PCDHA8, PCDHA9, PCDHAC1, PCDHAC2, PCDHB4, PCDHGA11, PCIF1, PCNX1, PCOLCE, PDCD1, PDE1C, PDE4A, PDE4B, PDLIM1, PDZD4, PECR, PER1, PEX19, PEX6, PEX7, PGD, PHF2, PHF6, PHF8, PIAS1, PIK3CG, PIK3R2, PINX1, PIPOX, PISD, PITX1, PLA1A, PLAUR, PLCB1, PLCD1, PLN, PLXNA4, PNKP, POGZ, POLR2L, POMGNT1, PON1, POT1, PPFIA1, PPM1D, PPP1CB, PPP1R1B, PPP1R3F, PQBP1, PRDX1, PRELP, PRICKLE1, PRICKLE2, PRIM2, PRKCB, PRKD1, PRKN, PRODH, PRPF39, PRR18, PRR19, PRSS12, PRSS3, PRSS38, PRUNE2, PSD3, PSEN1, PSMD10, PSMG2, PTCHD1, PTEN, PTGER3, PTGER4, PTGS2, PTPN11, PTPRB, PTPRC, PTPRK, PTPRM, PTPRN2, PTPRT, PXDN, QRICH1, QSER1, RAB11FIP5, RAB19, RAB2A, RAB39B, RAD21, RAD51AP1, RAI1, RANBP17, RAPGEF4, RASA1, RASD1, RASSF1, RASSF5, RB1CC1, RBBP9, RBFOX1, RBM8A, RBMS3, REEP3, RELCH, RELN, RERE, REXO1, RGMA, RGS7, RHOXF1, RIC8A, RIMS1, RIMS3, RNF135, RNF168, RNF20, RNF38, RNF8, RNPS1, RO60, ROBO1, ROBO2, RORA, RPE65, RPGRIP1L, RPL10, RPL26L1, RPP25, RPS6KA1, RPS6KA2, RPS6KA3, RSAD1, RSU1, RUVBL1, S100G, SAE1, SATB2, SBF1, SCARA3, SCARB1, SCD, SCFD2, SCN1A, SCN2A, SCN7A, SCN8A, SCP2, SDC2, SDK1, SEL1L2, SEMA3F, SEMA5A, SERINC5, SERPINE1, SESN2, SETBP1, SETD2, SETD5, SETDB1, SETDB2, SEZ6L2, SF1, SFPQ, SFTPD, SGSH, SGSM3, SH3KBP1, SHANK1, SHANK2, SHANK3, SIPA1L1, SIX2, SLC16A3, SLC16A7, SLC1A1, SLC22A15, SLC22A8, SLC24A2, SLC25A12, SLC25A14, SLC25A24, SLC25A27, SLC29A4, SLC2A1, SLC30A5, SLC35A3, SLC38A10, SLC39A11, SLC39A8, SLC44A3, SLC4A10, SLC4A1AP, SLC6A1, SLC6A3, SLC6A4, SLC6A8, SLC9A6, SLC9A9, SLCO1B1, SLCO1B3, SLIT3, SLITRK5, SLITRK6, SLK, SMAD2, SMAP1, SMARCC2, SMC1A, SMC3, SMG6, SMG7, SMPD3, SMURF1, SNAPC1, SND1, SNRPN, SNTG2, SNX19, SNX32, SNX4, SNX5, SOD1, SOS1, SOX5, SOX7, SPAG1, SPAG17, SPARCL1, SPAST, SPRY1, SRD5A2, SRGAP1, SRPK2, SRSF2, ST7, ST8SIA2, STEAP3, STK39, STUM, STX1A, STX6, STXBP1, STXBP5, STXBP5L, SUB1, SUCLG2, SUPT3H, SV2A, SYAP1, SYN1, SYN2, SYN3, SYNE1, SYNE4, SYNGAP1, SYNGR3, SYT17, SYT3, TAF1C, TAF1L, TAF4, TAS2R1, TBC1D30, TBC1D5, TBC1D7, TBL1X, TBL1XR1, TBR1, TBX1, TBX6, TCF20, TCF3, TCF4, TCF7L2, TDO2, TGM1, TGM3, TH, THBS1, THRA, THTPA, TLK2, TLR9, TLX1, TM2D2, TM4SF20, TMEM217, TMEM231, TMLHE, TNC, TNIP2, TNKS, TNKS2, TNPO3, TNRC6B, TOM1L2, TOMM20, TOP1, TOP3B, TOPBP1, TOPORS, TPH2, TPO, TRIM33, TRIO, TRIP12, TRPC6, TRPM1, TSC1, TSC2, TSN, TSPAN17, TSPAN7, TSPOAP1, TSR1, TTI2, TTLL3, TTN, TUBA1A, TUBGCP5, TYR, UBA6, UBE2H, UBE3A, UBE3B, UBE3C, UBL7, UBN2, UBR3, UBR5, UBR7, UIMC1, UNC80, UPB1, UPF2, UPF3B, USP15, USP54, USP9Y, UTP6, VASH1, VCP, VIL1, VIP, VPS13B, VPS4A, WAC, WDFY3, WDR3, WDR36, WDR6, WNK3, WNT1, WNT2, WWC3, XIRP1, XPC, XPO1, XPO5, YEATS2, YTHDC2, YWHAE, YWHAZ, ZBTB16, ZBTB20, ZBTB41, ZBTB46, ZC3H12B, ZFAND2A, ZFAND5, ZFPL1, ZMYM2, ZMYND11, ZNF175, ZNF18, ZNF33A, ZNF365, ZNF385B, ZNF407, ZNF410, ZNF420, ZNF517, ZNF559, ZNF626, ZNF674, ZNF679, ZNF713, ZNF774, ZNF8, ZNF804A, ZNF804B, ZNF81, ZNF827, ZSCAN18, ZSWIM5

Column: 12920_2018_371_MOESM7_ESM.xls-Sheet1-Unnamed_9
Caption: We applied our method to calculate the significance of several previous studies’ findings [51–**7**]  Calculating P-values for findings from previous whole-exome or targeted sequencing studies. The parameter f denotes the proportion of individuals in the 1000 Genomes Project dataset who have a rare variant at least as severe as the identified variants. A MAF threshold labeled exclusion refers to studies that did not filter by a given threshold and excluded variants based on their presence in public databases such as dbSNP; in such cases, results were calculated using a MAF threshold of 0.1%. Abbreviations: MAF, minor allele frequency; AD, autosomal dominant; AR, autosomal recessive; XL, X-linked; nonsyn, nonsynonymous variant; LOF, loss-of-function variant; Het, heterozygous; Hom, homozygous; CHet/Hom, compound heterozygous or homozygous. (XLS 44 kb)
Genes (24): ADCY5, ANTXR1, AP4E1, CDKN1C, CPLANE1, CRPPA, CSPP1, DEAF1, DHODH, GMPPB, GPSM2, HDAC8, ITGB6, KCND2, MAX, PBRM1, PDE4D, PGM3, PIK3R1, SCN2A, SCN5A, SMC3, TBC1D24, WDR62
